Paper: PMC4002173
Gene lists read by software from the paper's tables and supplementary files (Rummagene). Names were converted to human gene symbols, whatever the organism studied; row order is not kept.

Column: v1.xml-Table_2-Gene
Genes (5): APAF1, ATM, BAK1, CD40, TNF
